Paper: PMC9430857 (part 2 of 2)
Gene lists read by software from the paper's tables and supplementary files (Rummagene). Names were converted to human gene symbols, whatever the organism studied; row order is not kept.

Column: spectrum.00717-22-s0002.xlsx-Table_S9-Unnamed_2
Genes (1686): CYLC2 PHF7 TRIM17 LRRIQ4 ZMYND10 USP7 LRRC34 TRIM42 ADAM18 PPP2R1B PSMA8 CEP70 GLRA3 LY6G5C ARMC2 CPNE5 SH3GL3 SPATA7 HCRTR1 C18orf54 SNX21 UIMC1 FTMT BNIPL CCDC180 CENPP CAMSAP1 WDR48 PCDHA3 KASH5 KIF15 VPS26C BOLL OR4C6 HNRNPAB ZNF804B KAT7 BEND4 YOD1 QRICH2 PRSS50 SLC25A19 DRC1 FXR1 MSH4 TEX44 PCSK4 CFAP92 WDR12 PPP2R5C PAGE2B FREY1 KCNG3 F13B NLRP13 ARHGAP36 AP2B1 SNAPC1 CSTL1 DIABLO TEX46 THAP6 CCN5 PRKCG KIF3B CCDC152 NR6A1 CASQ2 MYOT DESI2 DMRTA2 OSBPL10 MTF2 AHR TMEM138 C11orf42 OR2T1 SLC22A14 C10orf71 SLC4A10 SLC9C2 CCDC87 PIWIL2 TFIP11 NOVA2 CCDC110 C3orf22 CCDC30 CEP43 TOE1 TNKS TDRD7 AKAP19 ODF2 REDIC1 PROX2 CHFR RHAG CUL2 IFT22 PLPPR2 ANKRD55 DNAAF6 SPMIP3 SLC4A5 TKTL1 C15orf61 ANKRD13B CNTROB OR10AD1 ADAT1 FUZ CIMIP4 GPHN EYA2 SPPL2C TUBB4A CXorf65 NME5 RP1 ARMC3 AZIN2 ABLIM2 LRRIQ1 C10orf90 ZDHHC12 YY2 KCNV1 PCARE DRC8 CYB5R1 IPO4 RAE1 SLIT3 KIF24 OR5AU1 TMEM175 CD177 CATSPERD STPG3 FER1L5 CATSPER1 BRD8 KIZ SPZ1 PHACTR1 SLC38A9 ZNF451 UBQLNL MAP7D2 ATF7IP2 OR6K6 ELOVL3 CYLC1 ACTL8 SGSM2 TEX11 PLCZ1 LUZP4 TERB2 HEATR9 PHKG2 BAG6 ELAVL3 ADGRL1 CBY2 PHB2 FAM216B NOTO CHCT1 FBXO7 HOXD1 PAX9 ZNF653 C1orf167 DUSP21 NUP133 AP3M2 OTUB2 AK1 OR1N2 SORT1 CLIP4 DNMT3B CCDC183 TUBB3 TPH1 POLB CDCA5 FMO3 TSSK6 GDF2 ANKRD35 LRIT1 SNUPN NLRP9 CATSPERZ SYCE1 CEP83 CCIN CFAP251 ATG9B ZFR2 SCNM1 CDKN3 RAB36 TBATA H2AP FNDC8 DNAAF4 GNL1 SPACA4 BRMS1 ARL2BP NCBP1 FCER2 PNLDC1 GALNTL5 KIF2B UBE2J1 CCL5 SPAG11B CFAP144 HASPIN ELAPOR1 OR7G1 GAS2L3 CCDC9B WDR20 HSD3B1 CCDC42 NCOA5 SUN3 CFAP126 OR13G1 POC5 CCDC83 ABRAXAS1 ZDHHC3 IHO1 EFCAB5 LYAR KDM5B ADCY10 PROK2 PLK4 AKR1B1 SLC25A33 DNAAF8 CELSR3 HIPK4 ACTL7A SPATA21 CLMN GPR37 ATP1A2 ALK MS4A14 TRIM37 PPM1D TTLL5 SGO2 LRRC18 SLC6A13 SRPK2 TSHR MAPRE3 SRSF12 TLK2 CAPN3 SIGLEC15 ELOF1 RNF138 FSCN3 VWCE TSPAN6 TRIM13 DET1 GPR26 IQCF5 FAM193A DCAF1 TDRD1 DCAF11 MTNAP1 POLR3E ROPN1L CCNA1 GLIPR1L2 CARMIL3 RAD54L PRODH2 DNAH10 OR2W3 NIM1K GALC ABCF1 IL4I1 CCDC185 NEXN MMEL1 STK33 TESMIN SNTB2 TEX36 TXNDC2 APOBEC4 ADAD1 PCYT1B FAM216A OR5B17 CCDC182 CAPS2 NRARP MAK XYLB ISG20L2 TSSK2 SLC16A9 LRRC8B APOL6 WDR88 DCST2 SNAPC2 MAGEB3 PRM1 NLRP4 DDHD1 VLDLR TBL2 ACTL10 SPACA1 PSME3 C2orf42 SEPTIN14 ZSCAN29 SDSL HSD17B10 MEGF11 MROH2A INTS6 SRP9 IMPG1 KCNK13 CFAP300 SPATA3 C16orf86 TMEM116 WNT7B PRSS21 KATNB1 IQCE CPOX GSTK1 SNRPD1 HCN3 FANK1 CST8 PCDH8 WDR62 USP1 RNF17 SPATA19 ZBTB44 RIBC1 SPACDR NOX3 TRIM29 TEX47 FBXW9 EFEMP2 FZD3 LRTM2 MRPL38 JAKMIP2 KRT82 SPMIP11 CALR3 CSMD1 FAM161A S100A7 CYP21A2 SPATA6 FZD9 SWI5 OSBP2 DOT1L ALLC SSX2IP CFAP263 LYLDT1 CHD5 FKBP6 WDR38 FBXO43 HTR3B OR5M11 CFAP95 C17orf67 CXorf66 SLC10A6 CCDC172 MORC2 ZBTB39 IRGC FAM163A FZR1 CFAP91 FRAS1 RRP1B SLC30A2 STEAP4 MNS1 YPEL1 IQCF2 RAD21L1 MEIOC ZNF200 OR10V1 SPMAP2 CEP126 FGF14 TSPEAR SAP130 ROR1 CETN2 L3MBTL2 PRR27 MEX3A OR10D3 DEFB121 PRMT8 FAM20A BPIFA3 AAR2 STK31 CAMKV SLC22A16 NLE1 TSSK4 TEDDM1 NUP43 FMR1NB HOATZ KIF27 OAZ3 PPM1E PPIL6 GARIN2 PKDREJ EZHIP PCDHA1 TENT5D SNU13 STMN1 ENKD1 DNAI4 HHAT TDRD9 PGRMC1 WDR31 ZNF672 SPIRE2 PHC1 GPR83 ZNF629 CHAF1A MCAM OR6Y1 C6orf163 TXNRD3 PPP2R2B KRT84 PDE7A NUP153 RETREG2 PCK2 CCDC122 PLA2G4D DMC1 NRDC NEUROD4 ADO DEFB119 IFT140 ZIC4 VWA5B1 DMRTB1 NASP EFCAB3 AQP4 TEX26 NOX4 NLGN1 C16orf78 OR8D2 TGM1 GSTO1 C5orf52 HORMAD1 TDRKH DCDC2C ACSBG1 MAP2 FAM170B TRAPPC11 CCDC158 C19orf47 PBK CFAP36 NUPR2 CCDC73 PRSS58 DNM2 M1AP CARM1 ARL9 GPAT2 GOLGA1 ZBTB32 MAP3K19 IZUMO2 PHYHIPL P2RX6 TRAPPC9 CCDC13 OR10G2 HSPB9 ZDHHC5 WEE2 MYL5 RYR2 KIF2C SLC24A1 TSSK3 CDKN2D PICK1 CCDC196 BCL2L14 KIRREL1 EFHC2 TEX38 MS4A5 CNIH2 IFT172 CDK16 PCDHB1 MLH1 TYR NOXRED1 CCDC88A TMEM270 SLIT1 EVI5L LCA5 DYDC1 SAXO5 PLA2G12B DPP8 IZUMO1 SNRPC RFX4 GALNT14 MCF2 SYNGR4 S100PBP CLGN FREM2 CFAP184 FAM229B SPATC1 SERPINI2 TRPM1 PLPPR5 LRP2BP CCDC89 DDX20 CFH OR1M1 MORN2 DCDC2 TEX28 C1orf94 TRIM69 TMEM278 CERS3 ZMYND12 ACTA2 NUTM1 CD164L2 GARIN1B SPACA5 TLCD3A GTF2H1 CTR9 EFHB DRC2 ANKRD60 MRO LETM1 CNTLN UPF3A CEP290 ETFA TAF7L IL20 KLHDC3 QDPR SPPL3 SLC34A2 OR52E4 RBM7 CPLX3 RAPH1 TAF1B GLE1 MPHOSPH9 TRARG1 OPTC NR4A3 CNGB1 SLC30A3 CILP2 ARIH1 PHYHIP PLAC8L1 DNAJA4 GSTM4 PAIP1 TMEM225 BAG5 SPATA45 DNAL4 ADAM7 CLDN16 STOX1 NIPSNAP1 PRND NTRK3 CCDC70 CLSTN2 HSD17B3 GFER CHST8 ACTL6B KIF23 CAPZA3 NAT8 ZNF510 MLF1 TGFB3 ZNF706 BSCL2 SYCE3 ALDOC ACSBG2 EIF5 SLC17A6 GAD1 RAB11FIP4 ARMC12 RBM46 CCNB2 OR11H7 SPINK7 LRFN1 TMC1 NSUN4 NAPB ECT2L CCL22 GOSR1 GTSF1L ODAD1 DNHD1 FAM178B HFM1 SLX4 OR4E2 SLC25A32 TENM2 ANKMY1 MCHR2 PMFBP1 CPXM2 GCSH VWA2 TSGA10 ASB8 CEP85 CCDC121 TTBK2 VNN1 RGS22 DAZAP1 RNF151 CEP63 SYCP1 OFD1 AACS CLHC1 CCDC181 TEX101 ESCO2 CIDEA ICA1L CCDC38 KIF25 LGR6 LDHAL6B CSNK2B IQUB DONSON SPATA46 ELF5 CHRNA9 ELFN2 ACKR4 OR2M4 POMT1 FBLL1 INSL6 ZNF165 GPC2 LCAT LRRC23 OR6K3 OR4D6 OR52E5 TMBIM6 STYXL1 POLN CENPL KCTD13 SEL1L2 HSD11B1 FOXJ1 IQCF3 SLC60A2 DNAL1 RADIL TMEM63C ATP8B3 PGAM2 ANKRD2 PEBP4 OR5AS1 NECTIN3 CIPC TUBB4B VRTN WBP11 PAFAH1B1 NUP62CL PROP1 BRAF GRIN2B NUDT11 GPHB5 SPATA31G1 SPAM1 BTBD16 DRC5 TEX14 CCDC136 PHLPP1 THY1 ZNF790 REEP2 MAOB SPEM2 RNF139 GTSF1 TAAR9 PDCL2 GLIPR1L1 EFCAB11 MINDY4 PRR22 EVA1A USP26 CELA2A PIWIL1 RPL10 COX7A2 USP44 IRAK1BP1 CRISP2 ANGEL1 TSPAN16 IQCF1 PPP1R36 ANKAR GARIN5A PPEF1 HSPB3 GDAP1L1 VASH2 RGS5 KIF5C DOCK3 HMGB4 CIMAP2 CFAP298 CELF3 C20orf96 YJU2B DNAI2 SLC9B1 CEP85L FCAR KCNH4 FYN ADAM32 DNAAF2 FAM50B DHX16 USP2 SORD FAM187B PRRX2 LEMD1 RPAP2 RBM4B EFCAB12 CPE PIH1D2 SLC25A13 NPY1R CEP78 SOCS7 KNSTRN C21orf140 UBQLN3 YBX3 ABCF2 RAP1GDS1 TEKTIP1 PBX4 LECT2 SPAG6 SYCP3 ACOT7 ZNF232 HARS1 GLT6D1 TSGA10IP TASOR2 OR4K5 CIMIP6 ZC2HC1C RBP4 RAB3IL1 CEP192 SPRED3 CHIT1 PKMYT1 ACOX2 CEP76 TFPT GRIP1 CDH16 FAM184A SALL3 TSHB PLEKHG4 HTR4 CTCFL FHL5 CCT8L2 XIRP1 ZNF311 CFAP57 CSNK1D OR52H1 ZMYND15 ETFB HEMGN RUVBL2 TCOF1 SH2B3 SLC25A21 PTPN5 RSPH3 FZD10 RANBP1 RANBP17 MYOZ1 CCDC146 ADGB DNAI3 KDM1A PABIR3 HSF1 AEBP1 ARSF C2CD3 KCTD19 CCHCR1 WFDC3 NCBP2L NUP155 GAPDHS ZFAND4 LZTFL1 PDILT CTPS2 FAM228A FANCD2 TRIM36 CCNY SCCPDH RALGPS2 LYRM7 C12orf60 NLRP8 ANO4 FBXO24 LYZL4 FOXR1 ZDHHC22 CFAP70 TSNAXIP1 ANKRD45 AP2A1 GHRHR CIMIP7 HSF2BP M6PR EML6 LMNTD2 TCL1A RNF19B EFHC1 ANTXRL NAT2 TDO2 ASB15 CD14 TDRD5 NRM DPEP3 KCNJ5 GRHPR PRPF40B SULT4A1 CATSPERQ CCDC62 GRK4 ACOT13 PRADC1 RPTN GRIA2 SUGP2 C1orf56 CFAP107 APOH MORN3 MKRN1 CIMIP1 NSUN7 OR12D3 CCNB1IP1 GGPS1 PHTF1 GK2 PGPEP1L MAN2B2 CPN1 SMCO2 TPRKB HDGFL1 CCND3 EFCAB13 SPATC1L IL20RB ANKRD61 COX8C DAZL DDI1 SYMPK CCDC33 SLC6A15 ACAT1 MGLL CFAP45 UCHL3 NME8 TAS2R4 LRRC56 TTC6 HSPA4L MOK TAFA1 ADAM30 TMEM95 ZNF396 STRIP2 ACTRT1 MCMDC2 BBOF1 AP1S2 PDP1 NUP188 KCNA10 MFNG ACRV1 CATSPER2 ODAD4 GRIK5 CCDC81 FAM209B ZNHIT2 KLK4 IYD KCNU1 KIAA1549L PTPN20 TEX2 ZER1 ABCB9 DEDD PKD2L1 JPH4 TNNI3 ADD2 PLA2G6 RFX1 HPD ZCWPW1 LRRC74A HIC2 ECHDC2 PRR30 FSHR RNF40 FKBPL OR6N1 ART3 SLC25A31 PTCHD4 SPATA17 POMT2 FOXD4L1 MAGEB5 LRIF1 G2E3 PKDCC CUL4A ATP6V1E2 MOS LRRC10B GPR161 KCNC1 INTU YWHAE CDC25C PCBP3 CETN1 PDE10A H1-7 STRIP1 MAP1B MYCBPAP OR3A2 JHY ACSM4 FAM221B CATSPERB EXOC7 ATP1A4 WDTC1 BEST1 CCDC116 CIMAP1A VCF1 KLF17 TTC21A TAAR8 BPIFC ATXN2L HSF2 FAM186B SLC44A5 C11orf91 H2AC1 SLCO5A1 ARID3A MDH1B PAGE3 CIBAR1 TSGA13 GORASP1 DNPH1 COL9A1 ANKUB1 TMCO5A MMP20 TSACC RB1CC1 RCL1 TPPP2 TRNAU1AP FBF1 TAS2R1 KRT1 WDR49 DNASE2B ZNF598 BECN2 HELZ2 SERPINA5 TBR1 PSMC3IP CSN3 CCDC160 FOXI1 LRRC63 TNP1 STATH PAPOLB DRC10 ASRGL1 CCDC60 FAT2 ASB5 ARMH2 NICOL1 PP2D1 OR8D1 WASF1 DYRK4 SPEF1 OTOL1 EZH2 TNP2 FLG2 GPR20 OR4C12 IFT74 RXYLT1 CXorf58 SPAG8 CEP89 SIK3 BCAP29 LRRC27 MGAT4C NFXL1 SPAG5 TMEM89 PLCH2 LUZP2 GLMN SPOCD1 DDX53 TDRD6 OR10J5 RAD51AP2 DNAAF11 LCMT2 FAM81B SPATA31H1 GSTM3 USP50 C16orf90 CHRDL2 SUN5 LOXL1 ZNF318 CCDC138 DEFB123 AKAP17A AHCTF1 SERPINA7 ARHGAP21 CEP135 CCER1 ZIC3 SPATA4 CFAP161 CACNG3 SKOR2 EIF4H PASK PRDX4 MORN5 CDR2L VRK3 OR9G4 ZAN LRRC73 TEKT2 DDX28 BRD2 LMNTD1 ZSWIM2 PRDM14 GOLGA7B SV2B GLB1L3 DEFB125 SPINK2 KDM6A NSD2 ENO4 NR2E1 SYCE1L CFAP43 SOX30 DPCD RNF6 SEPTIN4 SERPINF2 ATG9A SYT16 C11orf65 CABP5 ELSPBP1 WBP2NL OR11H4 CYREN APOC4 ODF4 PITPNB CEP57L1 MOV10L1 ARV1 LCA5L SETX IZUMO4 ARPP21 FSCB SOD1 ZPBP PRRC2A SVOPL CAMLG TSKS TNNT2 ZC3H14 SPMIP10 OR10AG1 OR4N5 CIMIP2C MFSD6L TEKT1 ZBBX WDR97 EN2 DNAJC5B ASGR1 AURKA ADAM29 ACTL7B MEIG1 OR5V1 LIPI ZNF488 ZNF226 ANKRD42 CCDC39 NKAPL MEA1 ADAM2 GARIN3 GRM1 TMEM86A SPMIP6 SAXO4 PRMT9 LHX4 TMEM260 SPEF2 APTX SPAG4 ACTL6A MED7 ASB4 UBE2U FAM170A STK36 SCN5A OTOGL RPE65 HTR1A PRR14 C18orf63 ENPP5 C9orf43 DLX2 VHLL DHX30 PPP3R2 PPP1R16A SLC1A2 TMEM217 SLC39A3 ODF1 FANCI NMNAT2 SNX31 STAG3 GNL2 C1orf141 TULP2 SH3GLB1 GPR19 TSSK1B KCMF1 PAF1 ACTRT3 DPF2 DYDC2 GPX5 MLLT10 IQCF6 DPY19L2 ACTRT2 CEP55 DZIP1L SYNGAP1 TTC23L GAMT AQP11 REC8 LETM2 CBY3 CEP152 UBXN4 C1QTNF2 SULT1C3 SLC36A3 MIEF1 GGN PPM1G GLYCTK CIDEC CT83 SOHLH1 ANKFN1 CDCA2 LRRC46 TTLL1 FZD7 SCRN1 SETD9 NT5M XPO6 CFAP210 ZC3H11D LDHC DNAH1 NEURL1 SEPTIN12 CDC34 GJA5 SF3B4 EDRF1 ANKRD7 TMEM202 MELTF ATG4A ENTR1 USP12 SLCO6A1 CFAP100 CFAP119 TEKTL1 MYLK4 TOMM34 DNAJB8 STPG4 RUFY3 MAGEB10 CSGALNACT1 IZUMO3 OR52K2 ANKEF1 ZFTRAF1 HHATL OR52L1 BAIAP3 AGO2 TEKT3 EFNB3 SPATA32 CDKN2A GPR179 RWDD2A OR10G3 DNAJC21 ARHGAP20 ARR3 IBSP IPO5 PLK1 HEYL SLC26A8 KIF19 SIRPD RPGR ZC2HC1B CFAP90 SFMBT1 PPP1R42 DAW1 FOXM1 TTC23 COG7 C1orf174 FBXO39 DCP1B AGPAT1 TMEM247 BRME1 FTCD CHTF18 RPH3A F2 ADCYAP1R1 TEX29 LHFPL4 SPTBN5 GRAMD1B IFT57 PFKFB2 SPACA3 C2orf78 MTRFR CPSF1 PLEKHG5 MEIKIN TMEM239 ARIH2 DYNC2I2 LRRC36 TACC3 PPME1 CSNK1G2 HYAL4 CHADL NRXN2 CFAP68 TPH2 UNK DYRK1B TKTL2 SCP2D1 TANGO2 SBNO1 H2BC1 OR5AR1 SLC32A1 ESRRG MTFR1 HROB CC2D2B RFX8 TCP11 HAGH ADAM21 DCAF17 GJB1 G6PC3 ANGPTL3 ACRBP SMCP ALOX12B TIGD3 MC4R OTX2 LRRD1 SFRP5 LRFN2 MRPS18B PAQR5 OR1J1 MYH6 OR6P1 SPATA25 CCDC17 C1QTNF7 CFAP141 PNLIPRP3 DESI1 C6orf118 CEP20 SLFNL1 CIAPIN1 DRD5 C19orf44 CLDN11 CDO1 PIERCE1 ZNRF4 JAM3 BPIFB4 SHC4 DDX43 TMC7 TEX15 CNOT1 GARIN4 WNT3 CIB4 RHOXF1 IL19 ZIC2 EFCAB6 CIMAP1B CFAP58 DRC9 CD209 AGER SMPD2 DNAJB13 UBXN10 WDR93 GKAP1 CST9L CATSPER4 CROT KPNA2 ELFN1 CDC20 RAB11B SPMIP8 HSF5 FAM78A ZDHHC19 ACE SELENOV AARD SRY CRLS1 ZCCHC14 ELOVL2 DNAJC18 VXN PRSS55 CEP164 C19orf67 NEK2 RNF32 C12orf56 BEND2 OTUD6A CREM RABEPK RUNDC3A RNF182 COIL AKAP3 FBXO15 LRGUK ZNF541 POC1A CATSPERG CAPN11 PLAAT5 AK7 ZAR1 KCNJ9 ENTHD1 FCGR1A SPMIP9 PAICS GGNBP2 SPATA24 SCML2 KCNE2 TMEM232 ESPL1 ETV5 ATAD2 STAT4 CFAP96 ARSL TTLL8 PLEKHM2 SPA17 COPS3 AGBL5 NHS DNAH8 C20orf173 MRAP2 AGMAT MEX3D ACP2 CCDC77 ABCB5 CCDC15 DAXX UBXN6 BMP10 MTOR DNALI1 CFAP276 SMKR1 CIMIP2A SYCE2 AGBL3 AADACL3 OR2L13 HORMAD2 CEP41 MED8 C19orf18 B4GALNT1 DRC11L NDUFAF5 UBE3B PGP AUNIP EME1 CPEB1 CHRAC1 RIOK1 EIF4ENIF1 LSM2 CCDC159 SLC4A8 FATE1 USP30 SLC12A5 OR13C8 PRSS54 NPHP1 FLACC1 PACRGL LRRC71 CDKL3 MDM4 MGARP GMNC TMIGD3 RANBP9 HAT1 FLYWCH2 CCDC63 TTC12 CNBD2 IFT56 LAMB3 RAD18 GAK ME1 RFC4 SPACA6 ZNF646 CCDC175 ARHGEF39 RAG2 TG RGSL1 LRRC52 CAND2 SYNPO2 MXRA8 PNLIP ASH2L LYPD4 HGFAC NTMT1 PAK5 CABLES2 CDKL4 MASP1 CSN2 ACTL9 SYCP2 KIF21B ERICH3 SPEM1 KNDC1 GNPAT RBM14 ERICH6 CCNE1 PTGIS DUS2 HAO1 SF3A3 OR4K13

Column: spectrum.00717-22-s0002.xlsx-Table_S10-Unnamed_2
Genes (1053): RNF19B OFD1 SEPTIN14 DHX30 IMPG1 TDO2 NEK2 FAM228A SLC36A3 TDRD6 ADAM18 OSBP2 NTMT1 CENPP DAXX CCNA1 CEP55 ASB15 SLC37A4 PDCL2 DOCK3 NDUFAF5 CFAP184 RAB3IL1 CAMKV SLCO6A1 IQCF2 ELOF1 SNUPN FMR1NB BRD8 TMEM202 POC1A SPAG5 RCHY1 SPAG6 TEX101 CIMIP6 BAIAP3 RUNDC3A TFIP11 LRRC36 TMEM217 RAB11FIP4 ACAT1 OC90 TDRD5 UPF3A PIH1D2 NFXL1 CEP20 SCNM1 GPR37 SMCP CCDC62 TDRD7 DYNC2I2 PNLDC1 CIMIP1 KCNK13 CFAP96 ZC3H11D EFHC1 PDILT LY6G5C ZPBP RPAP2 LHX4 SFMBT1 TMEM270 LCP2 CLHC1 CSMD1 ZFAND4 NAT2 ACSBG1 LMNTD2 SLC44A5 ATP6V1E2 CST8 PRSS50 CCDC30 CCDC38 DNAH8 SPMIP10 CLDN11 HGD NICOL1 UCHL3 ANTXRL CCDC136 HTR3B CSTL1 WBP2NL MORN5 FCGR1A BAG6 TEX46 CPOX MKRN1 RALGPS2 NKAPL RNF139 SLC9B1 AHCTF1 FBXO43 EFNB3 COX8C DNAL1 HSF2BP KNSTRN COIL UBXN6 LRRC23 VRK3 CFAP144 C6orf163 ARL9 CCDC122 FANCI EFCAB11 LRRC63 TOE1 ZNF541 CCDC73 CEP57L1 C16orf90 FXR1 PHTF1 ZNF200 POLN SKOR2 ODAD4 PRSS58 ISG20L2 CCDC172 MOK SPINK2 TSPAN6 MEIG1 ARHGEF39 CHRDL2 TEX29 MYOZ1 MRO HORMAD1 CHAF1A PAPOLB ZBBX UBE3B KIF2C CFAP57 MMEL1 IL1RAP CALR3 DNAAF6 C2orf78 IHO1 WDR20 PRSS54 RNF151 SMPD2 CEP63 NR6A1 SCCPDH TEKT2 HCRTR1 MYCBPAP PPM1D SNRPC TSACC SULT4A1 H2AP CCDC185 PLK4 AGBL3 CFAP58 PEBP4 FSCB C20orf96 IQCE CDC20 ELSPBP1 CDCA2 TPH2 ZNF396 FGF14 SVOPL ZSCAN29 RUVBL2 STAT4 YOD1 LCMT2 DRC1 SPAM1 VCF1 HHAT C1orf167 PITPNB EFHC2 TEX38 SYCE2 SYCE1L CEP76 SUGP2 TEX2 AK3 ABCB9 DDX53 TEX11 CCDC89 IFT56 LRRC56 MTF2 TMEM232 AQP11 ACSM3 SPEF2 PDP1 NRM ZC3H14 CHADL DDX43 SPATA31H1 BNIPL TMC1 MEIKIN SPATA46 CEP83 C11orf65 ZC2HC1C CSNK1G2 SPACA3 SYCP1 BAG5 CCDC116 PRSS21 TRIM13 NUP155 H1-7 CAPN3 STMN1 DNAAF8 GRAMD1B CDKL4 ELF5 DNAJA4 RUFY3 TTLL1 FAM229B PCDHB1 RHOXF1 C9orf43 LRRC34 SPATA3 MLLT10 ATAD2 DNAJC18 SPEF1 FZD10 DZIP1L RAP1GDS1 RHAG ADGB NOX3 QRICH2 CXorf58 CDKN2A RRP1B C10orf90 TTI2 PRMT9 FSCN3 RAD18 MED7 TMIGD3 OTUB2 FBXO24 SNU13 NCBP1 MEA1 SRSF12 CFAP300 GLIPR1L1 PHF7 HIPK4 KCNG3 ERICH6 GJB1 YPEL1 PLCH2 PLEKHG4 EML6 CSNK1D TKTL2 RGS22 CAPZA3 ECT2L TTLL5 ANKRD7 CFAP263 MAGEB10 DESI2 IPO4 OAZ3 USP44 TSHB GARIN1B C18orf54 SYCE3 FLYWCH2 WNT3 CD177 APOH DNAJB8 SPACA1 ARMH2 INTU MSH4 AGBL5 CFAP68 CCNB2 FKBP6 SYCE1 CIMIP4 SLC39A3 TEX15 GARIN4 TSSK3 C5orf52 LRP2BP FAM221B PAF1 THAP6 ARPP21 EFHB ASB5 MEX3D CCDC15 MYH6 ARHGAP36 CCDC181 HMGB4 LCK CCDC196 TTC21A YY2 EDRF1 ANKAR FAM187B RSPH3 CATSPERB KLHDC3 CCDC152 IFT57 DDHD1 DYRK4 RNF17 CEP41 HORMAD2 TTC6 STRIP1 CCDC77 FTMT CFAP298 NCOA5 HSPB9 MFSD6L SPPL2C SPACDR GRIP1 GLIPR1L2 CEP85L CIMAP2 SLC25A4 ENO4 TSSK1B LETM2 KLK4 CHRAC1 RANBP9 CCNB1IP1 FBXO7 PACRGL KCNU1 HFM1 PPP1R16A FANK1 DDI1 ENTR1 FAM81B POMT2 SPATA6 ARIH2 SPATA7 YBX3 IL4I1 PCSK4 LYLDT1 CCDC63 IQUB TRIM37 SMCO2 ANKRD45 NPHP1 GNPAT SLC26A8 PPP1R42 CCDC70 IFT140 AK1 CRISP2 KAT7 AARD EFCAB5 TSSK6 CCDC160 SGO2 ZMYND10 USP50 ARL2BP TNNT2 C18orf63 CFAP100 SLC6A13 SPZ1 AP3M2 ADAM21 FBXO39 SPATA19 SNTB2 DYDC2 CCDC121 GNL1 CFAP45 SETX CCDC159 NUP62CL RBM7 RIOK1 TULP2 ZNRF4 CFL2 SF3A3 CIBAR1 CAMLG G2E3 MCF2 DRC9 SPATA45 SLC10A6 OR52E4 CIMIP2C SPATA32 PPP2R2B C21orf140 SPMIP6 ENAH VHLL CATSPER4 PLCZ1 HSF5 AP2B1 USP1 ROPN1L REEP2 WDR49 KIF27 CBY2 KIF23 KIF5C PRSS55 TTC23 CCDC138 C19orf47 NUDT11 IQCF3 IFT22 ARMC3 HTR4 LRIF1 SUN3 INSL6 CC2D2B ZNF672 UBE2U PSMC3IP DCDC2C TMEM86A ACTL10 LYZL4 CERS3 ADAM32 ZBTB44 TRIM36 WFDC3 NRARP H2AC1 ZCWPW1 CFAP141 CCDC17 CYLC2 ZMYND15 CEP43 RAE1 H2BC1 ABCF2 FAM184A MAK GDAP1L1 CAPN11 CHCT1 SPMAP2 PROK2 OTC PGP PGAM2 CAPS2 GARIN3 ARV1 USP7 SNAPC1 AP2A1 CEP152 CDC25C DNAH10 TTC12 ACE FZD3 RPGR RFX8 PBK CCDC83 DNMT3B CCDC183 SYCP2 NUP133 AFM SPACA4 CIMIP2A PIWIL2 FBXO15 HASPIN TKTL1 CLDN14 TSGA13 CTCFL RANBP1 CETN2 RBM46 ADAM29 IRAK1BP1 ARMC2 ZNF232 EYA2 CNTLN RIBC1 SPATA4 ODAD1 PCYT1B REC8 CCDC60 LRGUK TRIM29 SIRPD MLF1 ARIH1 GRK4 GTSF1 ZDHHC12 GTF2H1 TEX14 REDIC1 WDR31 WDR88 CATSPERZ C1orf174 TEX47 RNF6 BOLL SPATA25 DRC11L FKBPL CEP135 FOXJ1 BRME1 LRIT1 TMEM225 LRRD1 SGSM2 PFKFB2 USP26 PRPF40B CIAPIN1 CFAP107 P2RX6 DYDC1 SYNGR4 C19orf67 MAGEB3 CDKN3 TRAPPC11 GRM1 INTS6 STK31 C19orf18 ODF1 SLC25A31 SPACA5 NME5 ACRV1 SMKR1 RFX4 CFAP43 ANKRD60 GKAP1 ABCF1 TNNI3 PBLD SSX2IP PPIL6 SLC38A4 DCAF1 ECHDC2 TENT5D ZNF226 SWI5 OTX2 C2orf42 MORN3 KIF25 CCHCR1 CEP126 CDKL3 CFAP251 THY1 OSBPL10 SPAG8 KASH5 SYT16 TEX44 UBQLNL LACTB2 SLC12A5 PPM1E CLGN HACD3 ZNF165 BPIFA3 SPATA17 SLC22A14 CCDC180 LECT2 VWA2 PP2D1 KDM1A GPR19 CSNK2B SLC4A10 TMEM116 DEFB123 CYREN CXorf66 ZC2HC1B DPEP3 MLH1 LMNTD1 ZAR1 RNF138 CLIP4 EFCAB6 CCDC42 TNP1 CATSPERD RGSL1 IZUMO3 C1orf141 TSSK4 SPATA21 C11orf91 TDRKH SPMIP9 STPG4 POC5 FBF1 LCA5L RAB36 TEKTIP1 TRNAU1AP SPTBN5 ANKEF1 CFAP126 EME1 SLC25A33 PABIR3 PSME3 DCAF17 ERICH3 DNAI2 GGNBP2 HEMGN PDE10A MPHOSPH9 PPM1G IQCF1 POMT1 TERB2 FATE1 CPEB1 TBATA CDKN2D TLCD3A ZNF706 FNDC8 PRND SPA17 UBE2J1 SRPK2 GAPDHS SIGLEC15 STYXL1 DNAJC21 NR2E1 NCBP2L SLC25A13 CNGB1 TRIM17 MAGEB5 SEL1L2 SPEM1 SBNO1 LRRC18 CCDC88A SERPINI2 TMEM239 CFAP90 C3orf22 TPM1 SCP2D1 LRRIQ1 GFER ACTL9 YJU2B SV2B GK2 GNL2 DNAJB13 PAGE3 TEKT1 C12orf56 LRRC52 KDM5B GOLGA1 LDHC ANKRD55 MAP7D2 RB1CC1 HDGFL1 CBR4 IZUMO1 TAF7L CEP89 OPTC CCER1 DRC10 DNAI4 ASRGL1 LRRC27 CBY3 KCTD19 PLA2G4D NOX4 ELFN1 ACOT7 DMC1 CFAP210 TBL2 DMRTB1 CEP70 RFC4 CD2 LRRC74A PNLIPRP3 C16orf78 CELA2A KLF17 SPEM2 ZDHHC3 ACSBG2 WDR12 PLAC8L1 PASK STK33 TUBB3 AZIN2 DNAAF11 RXYLT1 ACRBP MEIOC WBP11 MTRFR EIF4H PPP3R2 TNKS C1orf94 RAD21L1 PPEF1 HSF2 WDR48 KPNA2 NME8 UBXN10 IQCF6 AK7 KIF15 DNAJC5B FANCD2 OTOGL PAGE2B SAXO4 WDR93 B4GALNT1 SLC25A19 BEND2 TUBB4B ACTL6A SORD SPMIP8 CNBD2 TMEM278 MEGF11 GLRA3 SLC22A16 CILP2 TEX36 TFPT FBXW9 PLAAT5 USP12 DET1 KIF2B TSKS TNP2 CCT8L2 LYAR GALNTL5 LUZP4 APTX CEP164 MCHR2 SELENOV FAM170A NIM1K CCDC110 ACTL6B TSPAN16 GRIK5 DEFB119 TMC7 NASP LIPI TSGA10 IQCF5 ANKRD35 CFAP70 MNS1 SNRPD1 PTPN20 NUP43 ADCY10 LCA5 SPATA24 RPL10 COL9A1 SPMIP11 SLC9C2 CFAP95 SCML2 ODF4 KIF3B MORN2 PAQR5 ESCO2 FAM161A PIWIL1 CT83 SH3GL3 FREY1 GRIN2B EFCAB3 C11orf42 DHX16 AKAP19 CEP192 TTBK2 PSMA8 C17orf67 TESMIN FAM170B CD209 PICK1 ATP1A4 DRC8 BBOF1 ATP8B3 HSPA4L FAM186B ARHGDIB CIPC CIMAP1B CCDC158 LRRC71 TCL1A PKD2L1 ACTL7B TEX28 CEP85 DAW1 IFT74 LEMD1 ATF7IP2 LRRC8B CCDC175 KIZ RNF32 PPP1R36 FZR1 ENKD1 CFAP91 LUZP2 KCMF1 SLC4A8 PMFBP1 TMEM260 IZUMO4 ACSM4 GPAT2 WEE2 BTBD16 GPC2 RANBP17 ART3 PDE7A ENPP5 CNN1 GLE1 RBM4B ADAD1 LDHAL6B TMCO5A GARIN5A LZTFL1 TRIM69 THOC1 RABEPK DAZL NUP153 ARMC12 DONSON CCIN PRDX4 TEKT3 GARIN2 ODF2 FAM209B CCDC81 CYLC1 FAM216A TDRD1 TMEM89 ENTHD1 TPPP2 NRDC UIMC1 ABLIM2 DPCD EFCAB13 CREM COPS3 MDH1B DNAI3 DESI1 TEX26 C16orf86 FLACC1 TOMM34 CCNE1 TIGD3 CFAP36 CIMIP7 CST9L NSUN7 ACTL7A DNALI1 DDX20 ACTRT1 CXorf65 TEKTL1 MS4A5 ZNF451 CETN1 DECR1 MCMDC2 RWDD2A DNAAF4 C6orf118 TANGO2 GPR161 NUTM1 SNX21 ICA1L IPO5 CFAP161 TAF1B MTNAP1 CEP78 DDX28 CDCA5 CATSPER2 ACTRT3 TDRD9 BCAP29 EZH2 C12orf60 HSD17B3 SLC6A15 GLB1L3 S100PBP NOXRED1 ADAM30 TMEM63C ZSWIM2 CCDC39 LRRIQ4 DAZAP1 PIERCE1 IZUMO2 AKAP3 DRC2 RAD51AP2 TSNAXIP1 ANKRD42 TMEM247 ADAM2 NT5M DPY19L2 SLC60A2 SH2B3 CFAP276 ACTRT2 SPAG4 ADO GSTM3

Column: spectrum.00717-22-s0002.xlsx-Table_S11-Unnamed_2
Genes (109): ASPN MSANTD2 NIBAN1 CAST PLIN4 CIDEC ACTA2 TRARG1 PGM5 GULP1 FADS3 CSRP1 KLHL31 N4BP3 CA3 CAND2 ITGA8 PLAAT3 ACKR4 FAM13C PCDH7 BGN MSRB3 TSHR ADAMTS5 CAMK2G ENAH NEXN CFL2 EVA1C FHL1 PRDM6 TENM2 FRRS1L PRKG1 LCP2 INPP4A EFEMP1 MMP16 VCL PLPPR4 MCAM LGALS12 ZC2HC1A SLIT2 CD36 ABCD2 HEY2 PEAR1 PKIA PLXDC1 PAQR6 ITGA1 SLC7A10 ALDOC PANK3 BMAL2 SYNPO2 MGP SLC1A3 MAP1B TPM1 MSN ENTPD3 RCAN2 RBPMS2 RGS5 FGFR1 FYN ME1 PDZRN4 HSPA12A SFRP5 FRZB LOX PEA15 NOX4 COL5A3 S1PR3 HSPB7 TBX18 GRIA2 GAL3ST4 BTNL9 IRAG1 LTBP1 PRELP ITGB1 RDH5 CNN1 ROR1 COL13A1 RXRG DSTN ADGRE5 SLIT1 ZNF704 BCAM ANXA2 ANTXR1 PDLIM5 MFNG CIDEA ACACA PPP1R14A MKX AGPAT1 PLCL1 APOL6

Column: spectrum.00717-22-s0002.xlsx-Table_S12-Unnamed_2
Genes (31): LECT2 AFM CEBPE HGD SLC37A4 APOH GJB1 CLDN14 HACD3 SLC38A4 BTNL2 CPOX SLC25A4 CPO SLC25A13 LACTB2 ACAT1 TDO2 AK3 ECHDC2 OTC CBR4 PBLD FCAR DECR1 SLC5A1 ACSM3 XPNPEP2 IL1RAP SORD ACSM4

Column: spectrum.00717-22-s0002.xlsx-Table_S13-Unnamed_2
Genes (98): CD109 FAM20A LAMB2 HSPA12A PFKFB1 FGFR1 SLIT1 SORD SLC25A21 TWIST1 LTBP3 CTSK GLT8D2 BUD23 AMACR SGCA P3H3 TPH1 YAP1 APOL6 ANXA5 TENM2 MFNG CHST3 LRP6 ANXA2 LCP2 KLHL31 PLAAT3 OSBPL1A FRRS1L TSHR COL5A3 FHL1 ANXA1 SFRP5 MRAS NTMT1 BTNL9 SLC17A4 RYR2 CDO1 CA3 CCDC9B CD36 TRARG1 RHBDD3 PLIN4 HPRT1 HRG TARS3 MGLL RDH5 BMAL2 CIDEA THBS2 EFEMP1 CAND2 TTC39C PTPN9 ADAMTS5 PI16 PAQR6 CD151 GAS6 PFKFB3 MXRA8 GRIA2 RXRG LGALS12 GPM6B PANK3 VLDLR SLC1A3 DNASE2B PAM CHRDL1 N4BP3 COL4A2 ME1 HOMER1 CAVIN3 ACKR4 TDO2 AIFM2 SLC7A10 CIDEC HAO2 ABCD2 BCAM TSPAN6 ASB4 ALDOC ACACA AGPAT1 FYN SLC25A4 HOXB13
